Paper: PMC4264052
Source: Rummagene, which extracts columns of genes from supplementary tables. Genes are given as human symbols even where the study used another organism, and not in the table's order.

Column: mmc4.xlsx-UP_regulated_in_Passage10_cells-Unnamed_1
Caption: (>logFc 4.0) in P10 compared to P0 cells, indicating their enrichment during later passages (**Table S3**)  Table S3. Excel File Showing Expression in Passage 0 and Passage 10 Cells of the Probes that Were Upregulated in Passage 10 Cells, Related to Figure 4Probes that are upregulated in the passage 10 CD24hi/CD29hi cells when compared to passage 0 CD24hi/CD29hi cells in genome-wide expression analysis
Genes (12): CAV1 CCDC3 CCND2 DST GPR87 KRT5 LGALS7 NTRK2 PORCN SNAI2 SNCG VSNL1

Column: mmc3.xls-organoids_vs_p10_cells-TargetID; mmc2.xls-organoids_vs_p10_cells-TargetID
Caption: including gland morphogenesis (GO: 0022612), gland development (GO: 0048732), and many others listed in **Table S2**  Table S2. Results of the Gene Ontology Analysis Performed on the Genes that were Significantly Highly Expressed in Organoids when Compared to Primary Spheres, Related to Figure 2
Genes (212): ABHD8 ACAP2 ACLY ACOT1 ACP3 ACTR3B ADAM15 AEBP1 AFAP1L2 AGPAT4 AHCY AIFM2 AKT3 ALDH5A1 AP3M2 AP4S1 ARMCX3 BCL11B BRWD3 CACNA1D CAMK2N1 CAMK2N2 CAMTA1 CAPN5 CCRL2 CD82 CDS1 CENPF CENPK CERS2 CHD3 CKAP2 CLIC6 CLMN CMTM4 COL8A2 COTL1 CPQ CTH CTSZ DAP DBN1 DCBLD2 DENND2A DENND2B DPYSL3 DSC3 DSP DST EBP EFEMP2 EFNA3 ENPP5 EPDR1 EPHB1 EPN2 ETS1 FAM171B FBLIM1 FEN1 FGF1 FGFR2 FLYWCH2 FMNL3 FMO1 FSTL1 GALNT2 GAS7 GCAT GIMAP8 GNB5 GOLM1 GPR176 GPSM2 GRB14 GYPC H2BC21 H3C6 H4C1 H4C11 H4C6 H4C9 HACE1 HMGB2 HOMER2 HPCAL1 HS3ST1 ID3 IDI1 IGFBP4 IL17RD IL20RB IMPA2 ISG20 KCNK12 KIF3C KLRG2 LBP LDHD LEFTY1 LEMD1 LGALS7 LIMK2 LMCD1 LOX LOXL1 LRG1 LRRC36 LRRC8A LSM6 LST1 LTBP3 LTBP4 MAGED2 MANSC1 MAP6 MATN2 MCM4 MEGF6 MFGE8 MGAT4B MLLT11 MS4A10 NAP1L1 NDC1 NES NME1 NOS3 NOX4 NR1H2 NTRK2 NUCB1 OBSL1 OSR2 P3H1 PCDH9 PDGFRL PFKFB4 PGLYRP1 PHLDA1 PLEKHF2 PORCN POU2AF1 PPM1L PRMT2 PRMT3 PRMT6 PRRX2 PWWP2B RAB25 RAMP1 RANGRF RARB RBPMS RHBDL3 RHOBTB1 RNASE1 RNASEH2B RNF145 RNF31 SAT2 SBSN SCARA3 SCT SDR16C5 SEMA5A SERPINB10 SESN3 SHISA4 SHISA5 SHMT1 SIX1 SLC10A6 SLC15A2 SLC27A3 SLC35F3 SLC6A4 SMAD3 SMC1A SMC3 SMPDL3A SMPDL3B SNX24 SORBS3 SPARC SPC25 ST8SIA4 STRA6 STX7 SYTL2 TGM2 THEM5 TIAM1 TJP3 TMEM176A TMEM176B TMEM205 TMEM53 TMPRSS4 TNIK TNK2 TRIP10 UCK1 UNC93B1 USP1 UTRN VEGFA VEGFC WFS1 ZC2HC1A ZFP82 ZRSR2

Column: mmc3.xls-UP_in_organoids-Unnamed_0; mmc2.xls-UP_in_organoids-Unnamed_0
Genes (75): AEBP1 AKT3 APOBEC1 BCL2L11 CASP4 CCND2 CDKN2A CIB2 COL8A1 CP CPE CPNE8 CRLF1 DCXR DDIT4L DENND2A EPDR1 FAH FAT1 FBLN2 FGF1 GGTA1 GIMAP8 GLI3 GPR176 GPRC5B GYPC HSPG2 HTRA1 ID3 ID4 IGF2BP2 IGFBP7 IL7 INSL3 LBP LDHD LEMD1 LOXL1 LRRC8A LTBP4 MMD NET1 NOX4 NT5DC2 NT5E NTN4 PADI1 PALM PCDH9 PORCN PRKG2 PROS1 PRRX2 RASA3 RBMS3 RFLNA RGS17 RNF145 ROBO1 RPL22 SCT SDF4 SLCO3A1 SORD ST3GAL3 STAB1 STRA6 SULF1 TGM2 TMEM158 TMIE TNIK VAMP4 ZC3H12A

Column: mmc3.xls-UP_in_organoids-Unnamed_3; mmc2.xls-UP_in_organoids-Unnamed_3
Genes (75): ABHD8 AEBP1 AIFM2 AKT3 ARMCX3 CAMK2N1 CCRL2 CLIC6 COTL1 CPQ CTSZ DBN1 DENND2A DPYSL3 EFEMP2 ENPP5 EPDR1 EPN2 ETS1 FAM171B FBLIM1 FGF1 FMNL3 FMO1 FSTL1 GIMAP8 GPR176 GRB14 GYPC HS3ST1 ID3 IGFBP4 IL17RD ISG20 LBP LDHD LEFTY1 LEMD1 LMCD1 LOX LOXL1 LRG1 LRRC8A LST1 LTBP3 LTBP4 MANSC1 NES NOX4 PCDH9 PDGFRL PGLYRP1 PRRX2 RAMP1 RARB RBPMS RNF145 SCARA3 SEMA5A SHISA4 SLC15A2 SMPDL3A SPARC ST8SIA4 STRA6 SYTL2 TGM2 TJP3 TMEM176A TMEM176B TNIK TNK2 VEGFA VEGFC WFS1

Column: mmc3.xls-UP_in_organoids-Unnamed_6; mmc2.xls-UP_in_organoids-Unnamed_6
Genes (128): ABHD8 AEBP1 AIFM2 AKT3 APOBEC1 ARMCX3 BCL2L11 CAMK2N1 CASP4 CCND2 CCRL2 CDKN2A CIB2 CLIC6 COL8A1 COTL1 CP CPE CPNE8 CPQ CRLF1 CTSZ DBN1 DCXR DDIT4L DENND2A DPYSL3 EFEMP2 ENPP5 EPDR1 EPN2 ETS1 FAH FAM171B FAT1 FBLIM1 FBLN2 FGF1 FMNL3 FMO1 FSTL1 GGTA1 GIMAP8 GLI3 GPR176 GPRC5B GRB14 GYPC HS3ST1 HSPG2 HTRA1 ID3 ID4 IGF2BP2 IGFBP4 IGFBP7 IL17RD IL7 INSL3 ISG20 LBP LDHD LEFTY1 LEMD1 LMCD1 LOX LOXL1 LRG1 LRRC8A LST1 LTBP3 LTBP4 MANSC1 MMD NES NET1 NOX4 NT5DC2 NT5E NTN4 PADI1 PALM PCDH9 PDGFRL PGLYRP1 PORCN PRKG2 PROS1 PRRX2 RAMP1 RARB RASA3 RBMS3 RBPMS RFLNA RGS17 RNF145 ROBO1 RPL22 SCARA3 SCT SDF4 SEMA5A SHISA4 SLC15A2 SLCO3A1 SMPDL3A SORD SPARC ST3GAL3 ST8SIA4 STAB1 STRA6 SULF1 SYTL2 TGM2 TJP3 TMEM158 TMEM176A TMEM176B TMIE TNIK TNK2 VAMP4 VEGFA VEGFC WFS1 ZC3H12A

Column: mmc3.xls-UP_in_organoids-Unnamed_8; mmc2.xls-UP_in_organoids-Unnamed_8
Genes (31): AEBP1 APOBEC1 CCND2 CDKN2A COL8A1 CP CPNE8 EPDR1 FAH FBLN2 GYPC HSPG2 HTRA1 ID3 ID4 IGF2BP2 INSL3 LBP LEMD1 LOXL1 LRRC8A LTBP4 NOX4 NT5E PADI1 PCDH9 PRKG2 RFLNA STRA6 TGM2 TNIK

Column: mmc3.xls-UP_in_organoids-Unnamed_11; mmc2.xls-UP_in_organoids-Unnamed_11
Genes (36): AEBP1 CAMK2N1 CLIC6 COTL1 CPQ CTSZ EFEMP2 FGF1 FMNL3 FMO1 FSTL1 GPR176 GYPC IGFBP4 LBP LEMD1 LMCD1 LOX LOXL1 LRG1 LRRC8A NES NOX4 PCDH9 PGLYRP1 RAMP1 RARB RBPMS SCARA3 SLC15A2 SMPDL3A SPARC STRA6 TGM2 TMEM176A VEGFC

Column: mmc3.xls-UP_in_organoids-Unnamed_14; mmc2.xls-UP_in_organoids-Unnamed_14
Genes (57): AEBP1 APOBEC1 CAMK2N1 CCND2 CDKN2A CLIC6 COL8A1 COTL1 CP CPNE8 CPQ CTSZ EFEMP2 EPDR1 FAH FBLN2 FGF1 FMNL3 FMO1 FSTL1 GPR176 GYPC HSPG2 HTRA1 ID3 ID4 IGF2BP2 IGFBP4 INSL3 LBP LEMD1 LMCD1 LOX LOXL1 LRG1 LRRC8A LTBP4 NES NOX4 NT5E PADI1 PCDH9 PGLYRP1 PRKG2 RAMP1 RARB RBPMS RFLNA SCARA3 SLC15A2 SMPDL3A SPARC STRA6 TGM2 TMEM176A TNIK VEGFC

Column: mmc3.xls-UP_in_organoids-Unnamed_16; mmc2.xls-UP_in_organoids-Unnamed_16
Genes (10): AEBP1 CDKN2A COL8A1 FBLN2 LBP LOXL1 LRRC8A PCDH9 RFLNA STRA6

Column: mmc3.xls-UP_in_organoids-Unnamed_19; mmc2.xls-UP_in_organoids-Unnamed_19
Genes (14): AEBP1 CLIC6 FSTL1 IGFBP4 LOX LOXL1 PCDH9 PGLYRP1 RBPMS SCARA3 SLC15A2 STRA6 TGM2 TMEM176A

Column: mmc3.xls-UP_in_organoids-Unnamed_22; mmc2.xls-UP_in_organoids-Unnamed_22
Genes (20): AEBP1 CDKN2A CLIC6 COL8A1 FBLN2 FSTL1 IGFBP4 LBP LOX LOXL1 LRRC8A PCDH9 PGLYRP1 RBPMS RFLNA SCARA3 SLC15A2 STRA6 TGM2 TMEM176A

Column: mmc3.xls-Sheet2-SLCO3A1; mmc2.xls-Sheet2-SLCO3A1
Genes (74): AEBP1 AKT3 APOBEC1 BCL2L11 CASP4 CCND2 CDKN2A CIB2 COL8A1 CP CPE CPNE8 CRLF1 DCXR DDIT4L DENND2A EPDR1 FAH FAT1 FBLN2 FGF1 GGTA1 GIMAP8 GLI3 GPR176 GPRC5B GYPC HSPG2 HTRA1 ID3 ID4 IGF2BP2 IGFBP7 IL7 INSL3 LBP LDHD LEMD1 LOXL1 LRRC8A LTBP4 MMD NET1 NOX4 NT5DC2 NT5E NTN4 PADI1 PALM PCDH9 PORCN PRKG2 PROS1 PRRX2 RASA3 RBMS3 RFLNA RGS17 RNF145 ROBO1 RPL22 SCT SDF4 SORD ST3GAL3 STAB1 STRA6 SULF1 TGM2 TMEM158 TMIE TNIK VAMP4 ZC3H12A

Column: mmc2.xls-UP_regulated_in_organoids-Unnamed_1; mmc2.xls-UP_regulated_in_organoids-Unnamed_9
Caption: these, 102 probes were upregulated (>logFc2.0) in organoids (Figure 2B) compared to primary spheres (**Table S1**)  Table S1. Excel File Showing Expression in Primary Spheres and Organoids of the Probes that Were Upregulated in Organoids, Related to Figure 2Expression of probes that are upregulated (>logFc2.0) in organoids when compared to primary spheres. Further, these genes are analyzed using gene ontology that identified different biological processes these probes might be involved with; the results of this are included in Table S2
Genes (74): AEBP1 AKT3 APOBEC1 BCL2L11 CASP4 CCND2 CDKN2A CIB2 COL8A1 CP CPE CPNE8 CRLF1 DCXR DDIT4L DENND2A EPDR1 FAH FAT1 FBLN2 FGF1 GGTA1 GIMAP8 GLI3 GPR176 GPRC5B GYPC HSPG2 HTRA1 ID3 ID4 IGF2BP2 IGFBP7 IL7 INSL3 LBP LDHD LEMD1 LOXL1 LRRC8A LTBP4 MMD NET1 NOX4 NT5DC2 NT5E NTN4 PADI1 PALM PCDH9 PORCN PRKG2 PROS1 PRRX2 RASA3 RBMS3 RFLNA RNF145 ROBO1 RPL22 SCT SDF4 SLCO3A1 SORD ST3GAL3 STAB1 STRA6 SULF1 TGM2 TMEM158 TMIE TNIK VAMP4 ZC3H12A
